Paper: PMC12630122
Source: Rummagene, which extracts columns of genes from supplementary tables. Genes are given as human symbols even where the study used another organism, and not in the table's order.

Column: fphar-16-1679981.nxml-TABLE_2-Sample_no_1; Table1.pdf-21-S10
Genes (8): RPS13, RPS15, RPS16, RPS17, RPS18, RPS19, RPS20, RPS21

Column: fphar-16-1679981.nxml-TABLE_2-Sample_no_2
Genes (9): FAU, HTR1E, RPS23, RPS24, RPS25, RPS26, RPS27, RPS28, RPS29
